Paper: PMC10757608
Source: Rummagene, which extracts columns of genes from supplementary tables. Genes are given as human symbols even where the study used another organism, and not in the table's order.

Column: Table_1.docx-0-Gene
Caption: statistically significant difference in gender and age between ITP patients and healthy controls (see **Supplementary Materials**)  Click here for additional data file
Genes (46): ADH1B, AGO2, AGT, ALDOB, B3GNT2, B4GAT1, BPNT2, C1RL, C2, C9, COL6A1, COL6A3, DIPK2B, FAM20C, FETUB, GNPTG, HNRNPA3, ITIH1, ITIH2, ITIH4, KCTD12, KNG1, KRTDAP, LCP1, MINPP1, MTAP, MYH9, OXSR1, PCBP1, PCBP2, PGLYRP2, POMGNT1, POSTN, PRDX2, PSMB6, PSMD7, RNF123, RPS15A, SERPINA4, SERPINA6, SERPINA7, SERPINF2, TAFAZZIN, TGFBR3, VASN, WARS1
